Paper: PMC10267405
Source: Rummagene, which extracts columns of genes from supplementary tables. Genes are given as human symbols even where the study used another organism, and not in the table's order.

Column: Table2.XLSX-Table_S2-Supplementary_Table_2_Marker_genes_of_cluster_10
Caption: Click here for additional data file
Genes (289): ABCA1, ABCG1, ABHD2, ADAMTS9, ADM, AGR2, AGR3, AHNAK2, AKAP12, AKR1B10, ANGPTL4, ANKRD37, ANXA3, AOC1, AQP3, ARL4C, ASPH, ASS1, ATF3, ATL3, B4GALT5, BAAT, BBLN, BCAS1, BCL2L1, BIK, BIRC3, BMP2, BRI3, BTG1, BTG2, C12orf75, C1orf116, C1orf198, CAMK2N1, CAPN2, CAV2, CCND1, CCNL1, CD24, CD55, CD59, CDC42EP5, CDH17, CDKN1C, CDKN2AIP, CKB, CLDN1, CLDN23, COBL, COL18A1, COXFA4L3, CRABP2, CREB3L1, CREB5, CST3, CTXN1, CX3CL1, CXCL16, CYP3A5, DBI, DDX3X, DMBT1, DNAJB1, DUOX2, DUSP1, DUSP10, DUSP16, DUSP3, DUSP4, DYNC1H1, EDEM3, EDN1, EEF1A2, EFNA1, EGLN1, EGLN3, EGR1, EIF4G2, ELAPOR1, ENAH, ERBIN, FABP1, FABP2, FAM13A, FAM3C, FAM3D, FAM89B, FBLIM1, FCGBP, FLNA, FOS, FOSB, FOXA3, FSTL1, FSTL3, FXYD3, GADD45B, GAPDH, GATA3, GMDS, GNAI2, GNAS, GNB1, GPC1, GPRC5B, GPX2, GPX4, GTF2I, GUCY2C, GUK1, GULP1, H1-10, HDAC9, HEPACAM2, HEPH, HES1, HMGB2, HMGCS2, HS3ST1, HSP90B1, HSPA1A, HSPA1B, HSPA5, ID1, IDS, IER2, IER5, IFITM3, IGFBP3, INSR, IRS2, ITGB8, JUN, JUNB, KCTD1, KIRREL1, KLF2, KLF4, KRT23, KRT7, KRT8, LDHA, LDLR, LGALS4, LPIN2, LRRC58, LRRN1, LYZ, MACC1, MAL2, MAP4K4, MARCKS, MCUR1, MGLL, MGST1, MMP23B, MSLN, MT-CO1, MT-CO2, MT-CO3, MT-ND4, MT-ND5, MUC17, MUC3A, MUC4, MUC5B, MXRA5, MYD88, MYH14, MYL12A, MYL12B, MYO1B, NCEH1, NCK2, NDRG1, NIPAL1, NR1D2, NR4A1, NRCAM, NUDT4, OCIAD2, OLFM4, OSBPL1A, PBRM1, PCSK1N, PDGFA, PDIA4, PDP1, PHGR1, PHLDA3, PI3, PIGR, PKN1, PLAAT3, PLAC8, PLS1, PPDPF, PPP1CB, PPP1R14B, PPP1R15A, PTGS2, RAB3IP, REG4, REP15, RHOU, RPL11, RPL13, RPL18, RPL23A, RPL27A, RPL31, RPL36A, RPL39, RPS15, RPS18, RPS19, RPS2, RPS23, RPS24, RPS27L, RPS3, RPS3A, RPS4X, RRAD, S100P, SAA1, SAV1, SCCPDH, SCRN1, SESTD1, SET, SI, SLC3A2, SLC46A1, SLC6A8, SLPI, SMIM31, SORBS2, SOX4, SPINK1, SPINK4, SPON2, SPTAN1, SPTBN1, SPTSSA, SQLE, SQSTM1, ST6GALNAC1, STEAP4, SULT1B1, SVIL, SYNE2, SYT14, TAX1BP3, TCEAL9, TCIM, TES, TFF1, TFF2, TFF3, THSD7A, TIMP1, TJP1, TM4SF1, TM4SF20, TM4SF4, TMEM106B, TMEM160, TMEM238, TMEM65, TMPRSS3, TMSB4X, TNFRSF12A, TPD52, TPM1, TRIM31, TRIP6, TUBB, UBE2R2, UGCG, VAT1, VGLL4, VMP1, XBP1, ZBTB20, ZFP36, ZNF292, ZNF704

Column: Table3.XLSX-Table_S3-Supplementary_Table_3_Prognostic_signature
Caption: Click here for additional data file
Genes (128): ABHD2, ADM, AGR2, AHNAK2, AKR1B10, ANGPTL4, ANXA3, ARL4C, ASPH, ASS1, ATL3, B4GALT5, BCAS1, BCL2L1, BIK, BIRC3, BMP2, C1orf116, CAMK2N1, CAPN2, CAV2, CCND1, CD24, CD55, CD59, CKB, CLDN1, COXFA4L3, CRABP2, CREB3L1, CST3, CX3CL1, DBI, DNAJB1, DUOX2, DUSP10, DUSP4, EDN1, EEF1A2, ENAH, ERBIN, FAM13A, FAM3C, FAM89B, FLNA, FSTL1, FSTL3, GAPDH, GNAS, GULP1, HEPACAM2, HEPH, HES1, HMGB2, HS3ST1, IER5, IFITM3, IGFBP3, ITGB8, KLF4, KRT7, KRT8, LDHA, LDLR, LGALS4, LRRC58, LRRN1, MACC1, MAL2, MAP4K4, MGLL, MGST1, MSLN, MUC4, MUC5B, MXRA5, MYD88, MYH14, MYL12A, MYL12B, NCEH1, NIPAL1, NRCAM, OCIAD2, PCSK1N, PDIA4, PDP1, PHLDA3, PI3, PIGR, PLAC8, PLS1, PPP1CB, PPP1R14B, PPP1R15A, PTGS2, RPS18, RPS2, RPS27L, RRAD, S100P, SAV1, SESTD1, SET, SLC46A1, SLPI, SOX4, SPTBN1, SQLE, ST6GALNAC1, SULT1B1, SVIL, SYNE2, SYT14, TES, TJP1, TM4SF1, TMEM160, TMSB4X, TNFRSF12A, TPM1, TRIM31, TRIP6, TUBB, UBE2R2, UGCG, VGLL4, ZBTB20
